Paper: PMC7658662
Gene lists read by software from the paper's tables and supplementary files (Rummagene). Names were converted to human gene symbols, whatever the organism studied; row order is not kept.

Column: main.nxml--Locus_Gene; mmc1.docx-0-Locus_Gene
Caption: one or more stages of AMD after correction for multiple testing (p ≤ 0.001) (**Table 4**)  Frequencies of 40 known genetic risk variants of AMD in the ASPREE-AMD Study participants and their association with AMD stagesIntermediate AMDEarly AMD N = 903ARMS2/HTRA1CFHC3NPLOC4/TSPAN10TMEM97/VTNRDH5/CD63ADAMTS9-AS2COL4A3APOEABCA1PILRB/PILRARAD51BCOL8A1VEGFATGFBR1CTRB2/CTRB1SYN3/TIMP3PRLR/SPEF2CFIB3GALTLACAD10SLC16A8MIR6130/RORBARHGAP21KMT2E/SRPK2LIPCCETPC9C2/CFB/SKIV2L
Genes (17): CFI, COL8A1, TGFBR1, C9, B3GLCT, APOE, ABCA1, CFH, ARHGAP21, CETP, LIPC, ACAD10, COL4A3, SLC16A8, RAD51B, C3, VEGFA
